Paper: PMC4807356
Source: Rummagene, which extracts columns of genes from supplementary tables. Genes are given as human symbols even where the study used another organism, and not in the table's order.

Column: mbo002162741st2.xlsx-Sup_table_2A-Unnamed_2
Caption: included the categories “Cell adhesion,” “Actin cytoskeleton organization,” “Glycolysis,” and “Response to virus” (see **Table S2A**)  (A) GO biological processes enriched within virus-downregulated proteins. (B) KEGG pathways enriched within virus-upregulated proteins  Table S2, XLSX file, 0.01 MB
Genes (32): PKM, SCARB2, DST, LAMA5, PLSCR1, VCL, STING1, ARPC4, ITGA3, ENO1, ACTN1, MSN, MAVS, ITGB3, TPI1, ITGA5, ITGB4, NRP2, ALDOA, APP, ACTN4, ITGA6, SDCBP, ALCAM, BNIP3, THY1, ITGAV, ITGB1, COL14A1, CD151, IFI16, GAPDH

Column: mbo002162741st2.xlsx-Sup_table_2B-Unnamed_2
Genes (14): MTHFD1L, PYCR1, ACADM, MTFMT, ACAT1, ARG2, ACADS, GOT2, MTHFD2, ACAA2, GCDH, ALDH1B1, LAP3, OAT

Column: mbo002162741st3.xlsx-Sup_table_3-Gene_name
Caption: of nucleus-encoded proteins of the respiratory complexes were not affected by HCMV infection (see **Table S3**)  Quantitation of OXPHOS subunits and assembly factors upon HCMV infection  Table S3, XLSX file, 0.02 MB
Genes (66): NDUFAF7, UQCRC2, ATP5F1C, NDUFA10, NDUFAF5, SCO1, CYC1, NDUFB7, NDUFB9, UQCRQ, MT-CO2, NDUFA9, NDUFB3, SDHA, COA7, ECSIT, SDHB, COX5A, NDUFS3, COX4I1, NDUFB11, UQCRFS1, ATP5ME, UQCR10, ACAD9, NDUFB10, NDUFAF3, NDUFA12, SURF1, NDUFS2, NDUFB8, COX6C, NDUFA5, COX20, NDUFA13, NDUFA6, COXFA4, NDUFS1, NDUFS4, COX18, COX6B1, NDUFAF2, NDUFA2, NDUFV1, ATP5F1D, ATP5PO, NDUFV2, UQCRC1, NDUFS8, SCO2, NDUFB5, ATP5F1B, NDUFA8, UQCC1, BCS1L, ATPAF2, UQCRH, NDUFB4, NDUFS5, ATP5F1A, ATP5PD, COX5B, ATP5MF, NDUFA11, NDUFS7, ATP5PB

Column: mbo002162741st1.xlsx-Sup_table_1A-Gene_name
Caption: 1,171 cellular proteins with at least 2 unique peptides in our mitochondrial preparation (see **Table S1A**)  Quantitation of mitochondrially associated proteins upon HCMV infection. (A) Triple-labeling SILAC experiment. (B) Double-labeling SILAC experiment  Table S1, XLSX file, 0.3 MB
Genes (1166): DERL1, MRPL44, FH, CTNNA1, ANXA1, RIF1, HAX1, ATP2C1, NDUFS3, ABHD11, TAP2, NDUFA13, MTCH2, IMMT, ATP5PO, SLC3A2, SLC25A13, CYCS, CPOX, PLD6, TOMM6, SYNGR2, FASTKD2, RPS18, ITPRID2, PON2, COX18, NME6, MGST3, PLSCR1, HSD17B4, GOLGA2, PHB2, BAK1, CYP27A1, DNAJC3, TMED10, NT5C3A, WFS1, LEMD2, DHX15, KPNA2, MRPL15, CAVIN2, SLC30A7, SEC63, AAAS, GOLIM4, POLRMT, ACSS1, VPS45, ACADSB, PRKCSH, LPCAT2, NUP88, PTRH2, OXA1L, YARS2, PIK3C2A, APP, EIF4G1, RRBP1, SLC2A1, PITRM1, YBX1, VCP, NUP93, GTPBP3, ELAC2, MPRIP, PXDN, TTC17, ATP5PB, SRPRA, SEC24C, ESYT1, TMEM33, LAMTOR1, SLC25A11, ABCD3, ARL6IP5, FXR1, CEP350, ADAM10, NT5DC3, RMND1, GCSH, MRPL3, UBTF, FASN, RANBP6, NT5E, CROT, RPS16, NUP205, MRM1, ACTR3, SCAMP1, ACOT9, SLC1A5, RPL28, KPNB1, SLC25A3, AIFM1, NDUFAF2, MGST1, VIM, SLC38A10, PIGT, PTBP1, ACADM, OCIAD2, NUP54, MXRA7, FLOT1, SEL1L, ACOT13, NFS1, MRPL37, HNRNPU, THOC2, MRPL40, ATP5F1C, GOT2, QTRT2, NDUFAF3, SMARCC2, PELP1, ISOC2, RANGAP1, MGME1, MRPS18B, PKM, ABCC4, NIBAN1, RAB1A, ATP5ME, EPHA2, NIPSNAP2, GOLGA5, MTFR1, ATPAF2, GFM1, GCDH, REEP5, IVD, RPL15, ACAT1, SLC25A25, SSR1, GPC1, GLS, HERPUD1, PIGS, RAB5A, ARPC3, LIN7C, SUMF2, GPAA1, RAB32, KIDINS220, EMC1, PTGFRN, MDH2, RPS8, TIMM9, LAMP1, EIF4A3, ATP1B3, PRORP, GPT2, GSTK1, MT-CO2, CAPRIN1, RPS3, RPLP2, ERLIN1, SFXN3, RAB18, BCL2L13, PCBP1, SSRP1, ATP5F1B, RPL27A, ACSF3, ARMCX2, ACADS, NDUFS5, TMED7, NDUFV1, APMAP, ACAD8, GULP1, TAP1, MIX23, COX4I1, RPS3A, LAMC1, TMEM70, EMC4, TMX2, NADK2, MACF1, PLOD1, CALR, NDUFS8, RPS13, SLC4A2, ACADVL, RTN4, MRPL9, DBT, SCAMP3, MTX3, CYB5R3, NDUFA11, NDRG1, MRPL46, CCT7, STBD1, DECR1, GPD2, DNAJA1, NDUFV2, AARS2, VTI1B, MRPL11, PDHB, SPRYD4, GRHPR, AK2, SMC1A, APOOL, SUPV3L1, NDUFA10, BAZ1B, CSE1L, PTPN1, MTFR1L, H4C1, BNIP3, COX5B, HCCS, TMEM109, SERPINE1, FREM2, MICU2, SUCLG1, MAVS, ETFDH, LMNB2, MRPL21, RER1, THBS1, PGRMC1, SEC61B, COQ6, ABHD16A, ACOT7, NDUFB6, SFPQ, TIMMDC1, ALDH9A1, RPL21, RPS9, MCCC1, RMDN3, DNAJB11, ERGIC3, STX7, RPL18, PMPCA, FOXRED1, PAM16, EPN2, NUP133, BSG, GTPBP10, PYCR1, HACD3, MRPS18A, RCC1L, LONP1, SPR, RDH14, SRRM2, MRPL41, VCL, LMNB1, MMUT, VPS35, MRPL1, LRRC1, SURF4, PDHX, NDUFS1, NUP153, PLEC, LAMP2, SLC25A24, ME2, NUP214, TUBB, COX5A, ABHD10, NDUFAF1, MRPS27, PCCB, NSF, ALDH7A1, IARS2, TOR1AIP2, CAPZA2, PPP1CB, NPC1, GFAP, COX6B1, PHB1, PDP1, NIPSNAP1, POR, NUP160, NCSTN, FASTKD5, ACOT8, NUP155, NCEH1, PRAF2, ECH1, LAP3, TJP1, MRPS7, NDUFA6, ITGB1, TOR1B, PNPLA8, MRPS22, TOMM22, SEC24A, TFAM, PEX14, CMTM6, CDK5RAP3, RPS5, MRM2, CLPTM1L, SCFD1, AGPS, OSBPL8, MRPL53, CYB5B, TECR, DSP, TGFBI, CAPZA1, HMOX2, ACAA1, LMO7, PRDX1, ACIN1, GNB1, TBL2, CPSF1, TOP1, NSUN2, RAB2B, TIMM21, P4HA2, MACROH2A1, M6PR, TIMM17B, PYCR2, HNRNPK, ATP5F1D, DHX30, PDF, PLP2, NES, ITGA3, HSPA1A, PRDX3, GBA1, MRPL16, LACTB2, SRP72, LBR, FLNA, DYNC1H1, TMEM38B, CCDC47, DUT, RAB7A, SLC25A19, ACOX1, FAM162A, SURF1, PIEZO1, GLRX5, SLC25A20, PCMT1, CAT, CARS2, CD151, FKBP8, HADH, MRPL18, MARS2, RAB13, TMED4, LAMB1, BCAP31, TCOF1, SMCHD1, CISD2, DNAJC30, LNPEP, COX20, PAICS, SUCLA2, RPS25, SNU13, NUP188, RPSA, TFB1M, STOML2, SLC25A1, PNPLA6, TMEM214, PEX13, RPL34, ABCD1, RAB5C, SLC25A22, SPATA20, FDFT1, NDUFB10, MPV17L2, VDAC1, NARS2, CD276, BCLAF1, APOB, OPA1, PTGES2, ALDOA, RPL17, SCARB2, TP53BP1, HSD17B10, GATM, SF3B2, ACAD9, MRPS16, MYO1B, SNW1, PIGG, SEC16A, COMT, COLGALT1, IDH3G, AK3, LRPPRC, EMD, SOD2, CNOT1, COPA, ATL3, CPD, SCAMP2, UQCRH, DDX28, RCN2, MYDGF, CLPTM1, FLNB, DHODH, HACL2, LGALS3BP, MRPS21, TMT1A, MRPL10, SYNE1, C1QBP, ALAS1, MARCKS, SEC24B, COX6C, GNA13, RPL24, MTFMT, IGF2R, ERLIN2, CLCC1, AHCTF1, FAT1, RANBP2, MRPL47, DHX9, SHMT2, ARPC4, PTCD1, ATAD3A, SRPRB, CAVIN1, RETSAT, MRPS30, UBE4A, FAF2, ITGA5, SMC3, UFL1, GOLGA3, MRPL14, EEA1, RPL7A, RPUSD3, PPOX, TRMU, STT3A, ASPH, GALNT2, ATP13A3, KARS1, PRPF8, AP1G1, SDHA, BLTP2, CPS1, PODXL, ETFB, TSFM, PCK2, PDIA6, L2HGDH, HSP90B1, AUP1, MIA3, PDIA3, HARS2, UGGT1, OPA3, QRSL1, ERGIC1, STT3B, MTHFD1L, NDUFS4, STXBP3, BCKDHA, DDRGK1, BDH1, TSPO, ACSL3, STING1, MRPS26, APC2, FNDC3B, BCS1L, CTSD, SPCS2, ELOVL5, LIAS, DHCR24, ITM2B, TRIP12, SLC25A32, DARS2, H2AX, LPCAT1, MRPL4, OAT, RPL30, ARMCX1, DAP3, GAPDH, TXNDC12, SIPA1L1, HERC2, RPL23, H1-5, POLG, MPST, APOL2, LARS2, DDX21, VAPA, ACTG1, ECHS1, ATP7A, EXD2, DST, EMC7, RPS2, SVIL, CLPB, TOMM20, HTRA2, ERP29, AK4, CRTAP, NDUFB4, HIBCH, BAG5, SDCBP, MCCC2, SLC25A6, CTNNB1, RPL18A, PCYOX1, HMGCL, ACTR2, BCKDHB, UQCRC2, MBOAT7, HADHB, PARS2, HDHD5, TUFM, TPR, KTN1, DNAJC19, P3H1, ATP6V0A2, ERAL1, PVR, TDRKH, KATNAL2, CRAT, MRPS25, PRKDC, MTDH, CISD1, RSF1, DNAJC13, NBAS, LARS1, SPTLC2, VAMP3, DPM1, AP1M1, MYO19, CD81, SQSTM1, NUCB1, CHTOP, PPIB, RAB10, PMPCB, LMAN2, TOR1AIP1, VDAC3, METTL15, RAB6A, MRPS35, HSPB1, LDHB, SF3B3, TMCO1, ITGA6, SLIRP, MAP1B, ITPR2, NUMA1, MRS2, MFN1, KIAA2013, TLN1, PTPMT1, DDB1, MRPL12, SCCPDH, SPTBN1, PNN, SLC25A4, TARS2, RPL22, PREB, RPL12, TFRC, PDK3, YWHAZ, AP2A2, CYC1, HSDL1, ZMPSTE24, BRI3BP, THRAP3, TOR1A, RHOT2, MATR3, AGK, PSAP, AP2A1, RAE1, ATP5MK, FRYL, GTPBP6, HINT2, RAB14, AFG3L2, HADHA, TMEM126A, ESYT2, MRPL24, COL1A2, SF3B1, ATP1B1, VLDLR, HYOU1, PPP1R9A, MMAB, YWHAG, MYBBP1A, NDUFAF7, TAMM41, VAPB, ETFA, ZW10, BNIP1, TIMM44, MRPL22, ACTN1, OGDH, LACTB, RPL36, MFN2, ACSF2, SMARCA1, CBR1, ATP6AP2, ALDH18A1, NNT, TOMM70, PLOD3, SEC61A1, GOLGB1, PEX11B, AKAP12, PARK7, SQOR, FASTKD4, OCRL, MICU1, CTNND1, MRPS28, EARS2, GHITM, DDOST, FDXR, SNTB2, PTCD3, CENPF, NDUFAF4, EXOG, RPL13, NSUN4, RPL23A, P4HB, TRAP1, MPDU1, HSDL2, YME1L1, UQCRC1, ERBIN, MOSPD2, AASS, NUCB2, SLC25A40, SNRNP200, MRRF, GBF1, UTRN, HIBADH, POLDIP2, SFXN1, PGRMC2, FECH, GIGYF2, NIT2, ACP6, AKAP1, SEC62, COQ9, FLOT2, CHD1, GPX1, ABCB10, PUF60, EGFR, TMEM65, SUCLG2, SLC30A9, NSDHL, MYH10, DNAJC10, ECSIT, MCAT, PPP1R12A, ATP5MF, STIM1, SPTAN1, COL14A1, ACTN4, SND1, MRPL19, AFDN, PDPR, HM13, ALDH3A2, SFXN4, CAPZB, GOSR2, SAFB, MIPEP, SLC27A4, STUB1, TMX1, TPI1, GRSF1, MRPL23, MRPL13, NDUFA5, ERO1A, HEATR1, SCO1, HSPE1, AHNAK, DNAJC11, NPC2, SCO2, GLG1, MAN1B1, FAM3C, RALA, HDLBP, EPHX1, LSM12, GRPEL2, MYH9, TMEM11, MRPL50, LSS, ITPR1, GLIPR2, GRPEL1, SMARCA5, MTCH1, ALDH5A1, CRYZ, SAFB2, RMDN1, MARCHF5, RDH13, RPS6, CD44, COL6A1, RPL10A, DIABLO, COA7, LMNA, MRPS9, ACAA2, EPB41L2, TMED9, IQGAP1, P4HA1, GANAB, HSPA9, NDUFA12, HK1, MTERF3, MRPL17, CANX, SYNE2, AP2B1, IDH3A, RPL14, PRDX4, LRRC59, SEC22B, NFU1, MRPS11, LAMA5, LYPLA1, PCCA, CD109, DLST, PRRC2C, LGALS1, NUP62, SYNM, ATP5PD, TMPO, GFM2, SLTM, NDUFS2, NUP210, GPX8, SDHB, CPT1A, PGK1, HMOX1, ATP6V0D1, RARS2, COL12A1, NLN, CNP, DOCK7, DBN1, CNPY2, MRPL38, GATB, BCAT2, GNAI1, CKAP5, APOO, GNB2, GNG12, ARMC10, TIMM50, RPL19, EIF2AK2, NUP35, NDUFS7, EIF3A, TMED2, NDUFA9, MRPS34, UQCC1, DTYMK, SPARC, IDH3B, NDUFB7, UQCRQ, RPL35A, XRCC6, MYO1C, MANF, THNSL1, RPL31, PNPT1, RAB5B, ITGAV, DDX5, MTX2, MYOF, PIPOX, GNAQ, RPN1, ECI2, DNAJA3, IPO5, VWA8, CALM1, HSPA5, RAB2A, MRPS23, CYP51A1, SLC16A3, MRPL58, TMX3, MRPS5, GNAI2, KYAT3, MCU, CYB5R1, SERPINH1, SSBP1, UQCR10, EEF1G, UQCRB, TIMM10B, WARS2, PPA2, OXSM, HNRNPM, SLC25A12, EDC4, CCDC51, MFF, NUP98, SLC7A5, ELOVL1, UBXN4, MRPS10, NPM1, MYH14, DHCR7, EFTUD2, DLAT, UPF1, ARMCX3, FNDC3A, DAD1, LMAN1, RAI14, ACO2, CLPP, NCLN, ATP5F1A, ITGB4, MYO1E, DLD, PGAM5, GATC, MTX1, PDIA4, RABL3, GNPAT, RPL6, TTC19, ENO1, SON, SUPT16H, TRMT10C, LETM1, ARG2, ERH, ATR, UACA, ABCA1, STX4, SEC23B, RTN4IP1, IKBIP, NDUFB8, CAV1, ATAD3B, PUSL1, SPCS3, GGH, ALDH1B1, MRPS17, FLAD1, SEC13, POLR2A, EPRS1, ALDH4A1, ATP6V1A, AP2M1, MOGS, CMC1, GEMIN5, MSN, EEF2, MRPL45, MRC2, GADD45GIP1, MRPL43, PRDX5, TMOD3, MRPS2, NDUFB9, MYO6, SEC23A, FN1, BAX, SARS2, SACM1L, EMC2, MTG2, DNAJB12, CPT2, LIMA1, SPG7, HSPD1, OCIAD1, CHCHD3, ERP44, ITPR3, UQCRFS1, SLC25A5, RBM8A, SAMM50, TFB2M, ABCC1, XRCC5, NUFIP2, CEMIP2, SYPL1, LRPAP1, FXR2, ITGB3, SCRIB, SPECC1, CS, RPN2, MTIF2, NDUFA2, L1CAM, TOP2B, ABCB7, DCXR, PDE12, STX12, NUCLEOLIN, MTPAP, NDUFB11, SNAP23, TM9SF3, TIMCC, TNC, SSR4, PBXIP1, MRPS31, RAB27A, MYO18A, SGPL1, ATP2B4, ETHE1, IGSF3, ATXN2L, MRPL49, MRPS15, TXNDC5, CTTN, RPL11, NDUFA8, GNAI3, RHOT1, ATP1A1, RCN1, SYNPO, GUF1, MRPL39, NDUFB5, BAG2, NRP2, TIMM13, VDAC2, CRYAB, LUZP1, TST, MTHFD2, COA3, ATP2B1, PHGDH, SRRM1, COXFA4, ALCAM, ECHDC1, STX8, NOA1, USO1, HSD17B12, TOP2A, IDH2, THY1, NDUFB3, ATAD1, CALU, PC, MRM3, SORT1, CKAP4, MAN2A1, TOMM40, SLC25A10, DHRS7B, RAB21, KCTD12, NDUFAF5, FLII, RPL7, CLPX, IFI16, RPL4

Column: mBio.00029-16.nxml--Gene_s
Caption: (23%) proteins upregulated by HCMV function in expression and maintenance of the mitochondrial genome (**Table 1**)  Fold change and suggested functions of mitochondrial expression factors upregulated by HCMV infectionMREF3, MTERFD1MPV17L2POLDIP2NSUN4MRPS27ERAL1MRPL38MRPL37TFB2MMRPS9MRPS31MRM3, RNMTL1GTPBP5TFB1MSUPV3L1TRMUNARS2TRMT10C, MRPP1GRSF1DHX30YARS2MTFMTDAP3GTPBP3SLIRPGARSMRPS22FASTKD5SSBP1GFM1FASTKD2ELAC2MRPS17
Genes (29): GTPBP3, MTFMT, TRMU, SUPV3L1, MRPS31, MRPL37, YARS2, MRPS27, SSBP1, DAP3, FASTKD5, GRSF1, SLIRP, ERAL1, GFM1, MRPS9, MRPL38, MRPS17, DHX30, MPV17L2, MRPS22, NARS2, FASTKD2, TFB1M, ELAC2, TFB2M, POLDIP2, NSUN4, MTG2
